Paper: PMC11525631
Source: Rummagene, which extracts columns of genes from supplementary tables. Genes are given as human symbols even where the study used another organism, and not in the table's order.

Column: 41467_2024_53683_MOESM4_ESM.xlsx-Figure_6d-Symbol
Genes (60): EIF1AX KPNA2 S100P KRT7 COL4A3 TFRC CDK1 ELANE EPHX2 POSTN REXO2 TAGLN S100A8 ALDH6A1 NAMPT FABP1 TOP1 SLC7A5 ARHGDIB COL3A1 SERPINA1 IL18 COL1A1 CTSG TPM2 HMGCS2 EPHX1 S100A9 GSN UGDH HMGA1 CA2 VTN SLC2A1 HSPG2 ACADVL THBS1 TOP2A MBL2 AGR2 ACADS GPNMB COL4A1 FLT1 S100A4 CKB MPO MCM2 MBTPS1 GSTM3 FTH1 SULT1A1 PCNA COL18A1 MKI67 LDHA UBA2 TNC ITGA3 LGALS4

Column: 41467_2024_53683_MOESM4_ESM.xlsx-Figure_6e-Genes
Genes (10): TFRC GPA33 CD99 SLC3A2 SSB ITGA3 PTGFRN CEACAM5 FLT1 GPNMB
